Paper: PMC9278978
Source: Rummagene, which extracts columns of genes from supplementary tables. Genes are given as human symbols even where the study used another organism, and not in the table's order.

Column: KBIE_13_2037224.nxml--Unnamed_0
Caption: with RFS of HBV-related HCC. MAP3K13 (log-rank P = 0.013; adjusted P = 0.032; **Table 2**)  Prognostic values of MAP3K gene expression for OS in HBV-related HCC of GSE14520Gene expressionMAP3K1LowHighMAP3K2MAP3K3MAP3K4MAP3K5MAP3K6MAP3K7MAP3K8MAP3K9MAP3K10MAP3K11MAP3K12MAP3K13MAP3K14MAP3K15
Genes (15): MAP3K13 MAP3K10 MAP3K3 MAP3K9 MAP3K2 MAP3K14 MAP3K15 MAP3K8 MAP3K7 MAP3K4 MAP3K11 MAP3K12 MAP3K6 MAP3K1 MAP3K5
